Gene lists read by software from the paper's tables and supplementary files (Rummagene). Names were converted to human gene symbols, whatever the organism studied; row order is not kept.

Genes (23): BRAF, EGFR, PIK3CD, PTGER2, EPHB3, HDAC2, PIK3CG, GSK3B, AKT1, PIK3CA, EPHB2, MAP2K1, RAF1, MAPK3, EPHB1, PLA2G2A, PTGES, MAPK8, MAPK10, PPARG, PTGS2, MAPK1, PIK3CB
Column: molecules-26-06032.nxml--Symbols
Caption: 9, MAPK1 (degree = 8), and RAF1 (degree = 8) having the highest degrees (**Table 4**)  Topological parameters of 23 interconnected targets of Herba Patriniae on CRC in the PPI networkPIK3CAAKT1MAP2K1MAPK3PTGS2MAPK1RAF1EGFRPIK3CBPIK3CDMAPK8BRAFPIK3CGGSK3BEPHB1PPARGEPHB2PTGESEPHB3MAPK10PLA2G2APTGER2HDAC2

Paper: PMC8513027
